Paper: PMC11867963 (part 2 of 2)
Source: Rummagene, which extracts columns of genes from supplementary tables. Genes are given as human symbols even where the study used another organism, and not in the table's order.

Column: Table1.xlsx-Sheet1-B3GNT9
Genes (23): CALM3, CP, EFEMP1, GOLT1B, IL13RA1, IL1B, KCNIP2, KLF6, KRT23, LCAT, LIF, LMNB1, LOXL1, LTB, MEIS2, MX2, NOP56, NR0B2, PSMD10, SMC1B, SMPD3, STT3B, XBP1

Column: Table1.xlsx-Sheet1-B4GALT2
Genes (23): CAMK2A, CRTAP, EFHD1, GPA33, IL1RN, IRS2, KCNIP3, KRT36, LAMP3, LDOC1, LITAF, LOXL2, LRPPRC, MAFF, MKI67, MYD88, NRAS, NUDT21, PSMD11, SMC3, SOX5, SYVN1, XPOT

Column: Table1.xlsx-Sheet1-BARHL1
Genes (23): CASP2, CSF1, EGR1, GPATCH11, IL36RN, ISG20, KIF2A, KY, LCK, LGMN, LRP1, MAFF, MAP1S, MAP3K8, MNAT1, NAMPT, NRIP3, NUP107, PSMD12, SP6, STAG1, TAP1, YIF1A

Column: Table1.xlsx-Sheet1-BATF2
Genes (23): CAV2, CST3, ELN, GUCY1A1, IL36A, KDELR3, KLK1, LAMA1, LCP2, LIMS1, LRRC15, MAP2K3, MAP3K11, MAP6, MT2A, NCOA3, NUDC, NUP153, PSMD13, STAG2, STAT6, TAP2, YWHAZ

Column: Table1.xlsx-Sheet1-BATF3
Genes (21): CCDC57, CTSC, EMC10, H1-2, IL36B, KIF20A, KLKB1, LDLR, LUM, MAP3K8, MAPKAPK2, MAPRE1, MTF2, NFKB1, NUP205, OPRD1, PSMD14, STX4, TAPBP, TFDP1, ZBTB17

Column: Table1.xlsx-Sheet1-BAX
Genes (21): CCDC61, CTSZ, EMP3, ETFBKMT, H2AZ1, IL36G, KIF2A, KYNU, LIF, LIX1L, LPAR6, MAGEE1, MARCKS, MYBL2, NFKBIA, ORC2, PA2G4, PSMD2, TAPBPL, TCEA2, TFDP2

Column: Table1.xlsx-Sheet1-BCAS3
Genes (22): CCDC8, CYP2W1, ENTPD1, H2AZ2, IL38, L3MBTL4, LCT, LPAR1, LPCAT2, LRCH1, MARK4, MATN2, MCL1, MUC1, MYC, NLRC5, ORC6, PABPC4, PSMD3, TFEC, TGFB1, TMEM258

Column: Table1.xlsx-Sheet1-BCKDHA
Genes (22): CCL2, DAG1, EPB41L2, H2BC5, IL37, LAMP2, LDHA, LTA, LTB, LZTS2, MATN3, MID1, MSC, MXD1, NASP, NMI, PA2G4, PAX6, PSMD4, TGFB2, TLX1, TRAF2

Column: Table1.xlsx-Sheet1-BCL11B
Genes (22): CCNA1, DBI, ETV1, H3C10, IL18, LAP3, LDHC, LY6E, MADCAM1, MADD, MCM7, MID1IP1, MXD1, MYC, NOD1, NUCLEOLIN, PAICS, PFDN2, PSMD5, TGFB3, TNFRSF1B, TREX1

Column: Table1.xlsx-Sheet1-BCL6
Genes (22): CCNA2, DMP1, EVI2A, HACD2, IL33, LCK, LHPP, LYN, MAML2, MAN2C1, MEST, MYC, MYH10, MYO1C, NDC80, NUP93, PAN2, PFKFB3, PSMD6, TNFRSF9, TP53, TUSC3

Column: Table1.xlsx-Sheet1-BCL7C
Genes (22): CCNB1, DNAJB11, EVI2B, HENMT1, IL17A, LCP2, LHX9, MAP3K11, MARCO, MAST4, MFAP5, MYH9, MYO1E, NAMPT, NEK2, OAS2, PCNA, PITX3, PSMD7, TNFSF15, TTK, UBXN1

Column: Table1.xlsx-Sheet1-BCL9
Genes (22): CCNB2, DNAJB9, EEF1AKMT1, HLTF, IL17F, LGALS3, MAP3K8, MDH1, MECOM, MEFV, MGP, MYO1E, NFAT5, NOLC1, OAS3, PDS5B, PLA2G4A, PSMD8, TNIP1, UBXN7, WEE1, ZBED11

Column: Table1.xlsx-Sheet1-BCL9L
Genes (22): CCNB3, CNOT12, DNAJC10, FBLN2, HMGB2, IL17B, LGMN, MAPK6, MDH2, MED28, MEP1A, MMP1, MYO9B, NCOA3, NFE2L2, NOTCH2, OASL, PHF5A, PLBD1, PSMD9, UFD1, WEE2

Column: Table1.xlsx-Sheet1-BCOR
Genes (22): CCND1, DNAJC3, FCGR2B, HMGN2, IL17C, LIPA, ME1, MEIS1, MET, MIA, MMP14, NCK1, NCS1, NFIL3, NUMA1, OGFR, PLEKHA6, PLK1, PSME1, TOM1L1, UGT1A1, YWHAB

Column: Table1.xlsx-Sheet1-BDNF
Genes (22): CCND2, EBI3, FERMT3, HMOX1, IL17D, LRP1, ME2, METTL17, MIDEAS, MMP14, MMP2, NCK2, NDRG1, NFKB1, NUP50, P2RY14, PLK4, POGK, PSME2, TP53, UGT3A1, YWHAE

Column: Table1.xlsx-Sheet1-BEND4
Genes (21): CCND3, EDEM2, FGL2, HSPD1, IL25, LTA4H, MED24, MICAL1, MMP3, MSR1, NDC80, NFIL3, NFKB2, NUP98, PARP12, PMS2, POLR2L, PSME3, TPM3, UGT3A2, YWHAG

Column: Table1.xlsx-Sheet1-BEX1
Genes (22): CCNE1, EDEM3, FHL1, IDH2, IL16, LTF, MERTK, MITF, MLLT10, MSX1, MXD1, NEDD9, NFKBIA, NFKBIZ, NUSAP1, PARP14, PNN, POLR3A, PSMF1, TRIM47, VCP, YWHAH

Column: Table1.xlsx-Sheet1-BEX2
Genes (22): CCNE2, EDN1, FILIP1L, IL17RB, IL32, LYN, MET, MLLT11, MOB3B, MXRA5, MYC, NEK2, NFKBIE, NOP2, ODC1, PDE4B, POLA2, POU3F1, PTK6, TUBA1A, YWHAQ, ZW10

Column: Table1.xlsx-Sheet1-BEX3
Genes (21): CCNF, ENAM, FLVCR2, IL2RA, IL34, MAFF, MIF, MLLT6, MOB3C, MYL9, NAMPT, NET1, NINJ1, NRP1, ODF2, PELI1, POLD1, PPRC1, RB1, UBD, YWHAZ

Column: Table1.xlsx-Sheet1-BFAR
Genes (20): CCNG1, CSF1, EOGT, IMPA2, ME1, MIOX, MMP9, MPZL2, MYLK, NDP, NF1, NR4A1, NT5E, ORC5, PFKP, POLD2, PSEN2, RBBP4, UBE2H, ZBTB17

Column: Table1.xlsx-Sheet1-BHLHA15
Genes (20): CCNG2, ERAP1, FOLR2, ING1, KGD4, MMP12, MOB3C, MPI, NFKB1, NID2, NIN, NR4A2, ODC1, ORC6, PIM1, POLD3, PTGES3, RBL1, TNF, UBE2M

Column: Table1.xlsx-Sheet1-BHLHE40
Genes (20): CCNH, ERAP2, FOXF1, INSIG1, LTA, MMP13, MSC, MXD4, MXI1, NFKBIA, NNMT, NOTCH2, NR4A3, P2RX4, PAFAH1B1, PLA2G4A, POLE, PTPRF, RBL2, UPF2

Column: Table1.xlsx-Sheet1-BHLHE41
Genes (20): CCNI, ERLEC1, FYB1, ITPR1, LTB, MMP14, MSX1, MXRA5, NANP, NLRP3, NOTCH2, NUMA1, OLR1, P4HA1, PLSCR1, POLE4, RAB3IL1, RPA1, TENT4A, WNT10A

Column: Table1.xlsx-Sheet1-BLOC1S1
Genes (20): CCNI2, ERO1A, FYN, KAT14, MMP15, MYB, NASP, NDUFB9, NMI, NT5E, NUSAP1, PANX1, PBK, PDCD2L, PML, POP7, RCOR2, RPA2, TNFSF14, WRAP53

Column: Table1.xlsx-Sheet1-BMP2
Genes (20): CCNJ, ERO1B, FASLG, GADD45B, KIF11, MMP8, MYC, NDST3, NFAT5, NMUR1, NTM, OPHN1, PDE4B, PDS5B, PENK, PNP, PPM1D, REXO2, RPA3, ZFAND3

Column: Table1.xlsx-Sheet1-BMP2K
Genes (20): CCNJL, ERP27, GEM, KIF14, MT3, NDST2, NDUFV3, NFKB2, NOD2, OXTR, PAFAH1B1, PDLIM5, PHLDA1, PLK1, PNPT1, PPP1R8, RFX5, RPA4, TNFSF15, ZNF532

Column: Table1.xlsx-Sheet1-BMP4
Genes (19): CCNO, ERP29, GFOD1, HELZ2, KIF23, NEIL1, NFKBIA, NOTCH4, NPFFR2, NSDHL, PALLD, PCOLCE, PER1, PHTF2, PLK4, PRDX4, RHEBL1, RPS27A, TNFSF10

Column: Table1.xlsx-Sheet1-BMP6
Genes (18): CCNP, EDA, ERP44, GJA5, KIF2C, NFKBIB, NLRP1, NT5E, OLR1, PCGF5, PCOLCE2, PFKFB3, PIM1, PML, PRIM2, PSMA2, RLF, RRM2

Column: Table1.xlsx-Sheet1-BMP7
Genes (19): CCNY, ESD, GLIPR1, KIF4A, NFKBID, NGF, NME4, OPRK1, P4HA1, PCLO, PCM1, PDGFRB, PHLDA1, PLAGL1, POLA2, PRKDC, PSMA3, RORC, SEM1

Column: Table1.xlsx-Sheet1-BOK
Genes (19): CCSAP, EVA1A, GLIPR2, KIFAP3, NLK, NMRK1, OSM, P4HA2, PCNT, PCSK9, PDLIM4, PHLDA2, PLEC, POLE, PRPS1, PSMB10, RPL22, SKP1, TNFSF11

Column: Table1.xlsx-Sheet1-BRD2
Genes (19): CD28, F10, GNG11, KIFC1, NOTCH1, NR2F2, OSMR, PAM, PDGFB, PDLIM5, PFN2, PLAU, PLIN2, POLQ, PSIP1, PSMB2, RPUSD4, SKP2, TNFSF12

Column: Table1.xlsx-Sheet1-BRDT
Genes (18): CD70, CDC14A, F2, GPC6, KPNA2, NPAS2, NXPH4, P2RX4, PAXIP1, PDP1, PIF1, PLAUR, PLSCR1, PRC1, PSMB8, PSMC3IP, RRAGC, SRC

Column: Table1.xlsx-Sheet1-C14orf132
Genes (19): CDC14B, F5, GPM6B, KPNA4, NPM1, ORAI1, P2RX7, PC, PFN1, PKD2, PLEK, PLOD1, PNP, PRIM2, PSMB9, PTTG1, RRP8, TFDP1, TNFSF8

Column: Table1.xlsx-Sheet1-C15orf39
Genes (19): CD40LG, CDC14C, CPQ, F7, GRK5, LIG1, NRG4, P2RY2, PAN2, PDK3, PLEKHG2, PLK2, PLOD2, POU2F1, PRMT5, PSME1, RACGAP1, RTN4RL2, TFDP2

Column: Table1.xlsx-Sheet1-C1orf43
Genes (19): CDC16, F8, GSN, LIG3, NT5E, PARP8, PCDH7, PFKFB1, PHEX, PLK1, PLOD3, PLPP1, PMEPA1, PRP4K, PSME2, RAD1, RUSC1, TK1, TNFSF9

Column: Table1.xlsx-Sheet1-C1QBP
Genes (18): CDC20, F9, GUCY1A1, NUDT13, PCBP4, PDE4B, PFKP, PIK3CA, PMEPA1, PNRC1, PPP4R2, PRAF2, PTGS2, PTTG1, RAD21, SC5D, TNFSF4, TOP2A

Column: Table1.xlsx-Sheet1-C21orf91
Genes (17): CDC23, FAM20C, HEYL, OSGEP, PCDH10, PDPN, PGAM1, PIK3CG, PLPP3, PMP22, PRC1, PRKCH, PTPN1, RAD50, SCYL1, TNFSF18, TYMS

Column: Table1.xlsx-Sheet1-C2CD2L
Genes (18): CDC25A, FBN1, HHEX, LNPK, OXA1L, PCDH12, PGAM2, PIK3R5, POSTN, PPP1R15A, PREX1, PRNP, PTPN2, PURA, RAD51AP1, SERBP1, TNFSF13, UBA52

Column: Table1.xlsx-Sheet1-C2CD4A
Genes (19): CDC25B, FGA, HLA-DMA, MAD2L1, PABPN1, PCSK2, PGK1, PIM1, PLAUR, PPIB, PTCH1, PTGER4, PTPN6, PXN, RACGAP1, RAD51C, SFXN2, TNFSF13B, UBB

Column: Table1.xlsx-Sheet1-C9orf85
Genes (19): CDC25C, FGF23, HLA-DPB1, MAD2L2, PDE4D, PFN1, PGM2, PLA2G4A, PROK2, PRRX1, PTGER2, PTGS2, RAB3GAP1, RAD21, RAN, RAPGEF6, SHMT2, TGFB1, UBC

Column: Table1.xlsx-Sheet1-CA14
Genes (19): CDC26, FGG, HLA-DQB1, MAGEA6, PHKA2, PI4KB, PLA2G7, PLXNB1, PRSS2, PSEN1, PTH1R, PTPRE, RABGAP1, RAD23B, RANBP1, RBCK1, SIRT1, TGFB2, WEE1

Column: Table1.xlsx-Sheet1-CACNA1D
Genes (18): CDC27, FKBP10, HLA-DRA, MAPRE1, PIGB, PKM, PLAT, PNKD, PTAFR, PTHLH, PTRH2, PTX3, RACGAP1, RAD54L, RBBP7, RIPK1, SLC16A1, TGFB3

Column: Table1.xlsx-Sheet1-CACUL1
Genes (18): CDC34, FKBP14, GDF15, HLA-DRB1, MCM4, PKP2, PLAUR, PLCG2, POU2F3, PTGER2, PTX3, PUS1, RALBP1, RASAL2, RCAN1, RFC1, RIPK2, SLC1A7

Column: Table1.xlsx-Sheet1-CAD
Genes (18): CDC42, FKBP7, GDF2, HLA-DRB5, MCM5, PLEK, PLEKHH3, PLOD1, PPP1R13B, PTGER4, PVR, RABGAP1L, RANBP9, RBL1, REL, RFC2, RNF213, SLC25A33

Column: Table1.xlsx-Sheet1-CAMK2D
Genes (16): BMP10, CDC45, FLT3, MCM6, PLG, PLOD2, PML, PRDM12, PTGIR, QSOX1, RAPGEF5, RBM14, RELA, RFC3, RGS16, RNF31

Column: Table1.xlsx-Sheet1-CAMK4
Genes (18): CDC6, FMO1, HLA-E, INHA, MCM8, PLSCR1, PMM2, POLI, PRRT2, PTPRE, RAPGEF6, RELB, RGS4, RHOB, RNASEH2A, RPA2, RSAD2, SLC43A1

Column: Table1.xlsx-Sheet1-CAMKK1
Genes (17): BMP3, CDC7, FN1, HLF, MDC1, POLR2J2, POLR3K, PPP2CB, PTGES, PVR, RASA1, RHOB, RHOH, RPA1, RPS6KA5, RTP4, SLC6A15

Column: Table1.xlsx-Sheet1-CAMKK2
Genes (18): CDC73, FOXRED2, GDF10, HMGCS1, MED8, PPFIA4, PPP4C, PRDX5, PTHLH, RAF1, RASA2, RIPK2, RNH1, RPA2, SAMD9L, SAP30, SAT1, STMN1

Column: Table1.xlsx-Sheet1-CAMKV
Genes (18): CDCA2, FSTL1, GDF11, HTRA3, KMT5A, MELK, PPIA, PRCP, PRXL2A, PURG, RASAL2, RASGRP1, RNF19B, RORA, RPA3, SAMHD1, SCG2, SYT6

Column: Table1.xlsx-Sheet1-CANX
Genes (18): CDCA5, CNOT9, FSTL3, HYCC1, METTL2A, MSTN, PPP2CB, PRDM4, PSD3, RANBP10, RELA, RFC1, RRAGD, SAT1, SDC1, SECTM1, SFPQ, TAF6L

Column: Table1.xlsx-Sheet1-CARMIL3
Genes (17): CDCA8, FUCA2, ICAM1, INHBA, MIS18A, PREP, PRPS1, PTPN13, RAP2C, RGS1, RHOF, RRM2, S100A1, SDC4, SELP, SLC12A2, TAGLN2

Column: Table1.xlsx-Sheet1-CATSPERD
Genes (18): CDK1, GANAB, IER2, INHBB, MKRN2, PRKCD, PSMC4, PTPRE, RASGRP4, RGS16, RHOT2, SCN9A, SERPINB2, SERPINE1, SERPING1, SHMT1, SLC38A1, TDRD1

Column: Table1.xlsx-Sheet1-CBARP
Genes (18): CDK10, GAS6, GDF1, IFI30, MLF1, PRSS3, PTPRN2, PYGB, RASSF2, RHOG, RICTOR, SELL, SERPINB8, SERPINE2, SLAMF7, SLBP, SLC7A1, TESK2

Column: Table1.xlsx-Sheet1-CBX5
Genes (18): CDK11A, GCG, GDF3, IFITM1, MNS1, PRSS36, PXN, PYGL, RBMS1, RIPK2, ROCK1, SELP, SERPINE1, SERPINH1, SLC25A28, SLC7A5, SMC1A, TFB2M

Column: Table1.xlsx-Sheet1-CBX6
Genes (18): CDK11B, GHRL, IFITM2, MOBP, NODAL, PSEN1, PYROXD2, QSOX1, REL, RNF144B, SAC3D1, SERPINB6, SFRP1, SGK1, SMAD3, SMC3, SOCS1, TGFB2

Column: Table1.xlsx-Sheet1-CCAR1
Genes (18): CDK14, GDF9, GIP, IFITM3, MORC4, PSMB9, RACK1, RARS1, RELB, ROS1, SASS6, SERPINC1, SFRP4, SIK1, SMARCC1, SMC4, SOCS3, TIAL1

Column: Table1.xlsx-Sheet1-CCDC103
Genes (17): CDK15, GOLM1, IGDCC4, INHBC, MORN2, RABIF, RALGAPA1, RBCK1, RFX5, RTP4, SGCB, SH3BGRL2, SLC16A6, SMC1A, SMC6, SOD2, TIMM10

Column: Table1.xlsx-Sheet1-CCDC126
Genes (18): CDK16, GPC3, IGFBP7, INHBE, MRPL48, RAF1, RFX2, RIN2, RPE, SCARF1, SGCD, SHE, SHROOM1, SLC2A3, SMC2, SNRPB, SP110, TMEM86A

Column: Table1.xlsx-Sheet1-CCDC191
Genes (17): AMH, CDK17, GPX7, MRPS12, RASGRP1, RFX5, RND1, RRAGD, SCN1B, SGCG, SHROOM2, SLC1A5, SLC2A6, SMC4, SPAG5, SPPL2A, TRIM46

Column: Table1.xlsx-Sheet1-CCDC6
Genes (18): BMP2, CDK18, GPX8, IGLL1, MSH2, RCE1, RGS12, RNF43, SAP30, SELE, SLC29A2, SLC6A8, SMAD3, SMC1A, SNRPD1, SPC24, SRI, TSKU

Column: Table1.xlsx-Sheet1-CCER1
Genes (18): BMP4, CDK2, H6PD, IL10RA, MTHFD2, RHOG, RMND5A, RPS19, SDC1, SELL, SLC2A3, SLIT2, SMC3, SNN, SPC25, SQLE, SSPN, TSPAN4

Column: Table1.xlsx-Sheet1-CCNYL1
Genes (17): CDK2AP2, GDF5, HRC, IL16, MYBL2, RND3, RNF4, RPS6KA4, SDC2, SELENOS, SLC39A8, SLIT3, SMC4, SOCS3, SRSF1, ST3GAL5, TSSK3

Column: Table1.xlsx-Sheet1-CD164
Genes (18): CDK3, GDF6, HSP90B1, IL1A, NAA50, RNF31, RRAS, S100A12, SDC3, SEMA4D, SMPDL3A, SNAI2, SOD2, SORBS2, SRSF10, SRSF2, ST8SIA4, TXNDC12

Column: Table1.xlsx-Sheet1-CDC14A
Genes (18): CDK4, GDF7, HSPA5, IL27RA, NASP, RNF44, RRP8, S100A13, SDHC, SERPINE1, SNTB1, SNX14, SOS1, SPHK1, SRSF2, SSRP1, STAT1, UBIAD1

Column: Table1.xlsx-Sheet1-CDK20
Genes (18): BMP15, CDK5, HYOU1, IL2RG, NCAPG2, ROS1, RSF1, S100A9, SGMS2, SLC16A3, SNX9, SPARC, SPSB1, SPTAN1, SS18, STAG1, STAT2, UBR4

Column: Table1.xlsx-Sheet1-CDK5R1
Genes (18): BMP5, CDK5RAP2, IGFBP1, IL32, NCEH1, RPL10L, S1PR2, SCG3, SLAMF1, SLC25A10, SOCS1, SPOCK1, SPTBN1, SQSTM1, STAG1, STAT3, STMN1, UBXN1

Column: Table1.xlsx-Sheet1-CDKL5
Genes (18): BMP6, CDK5RAP3, IGFBP3, IL7R, MSRB1, NCOA6, RPL36AL, SDC4, SLC11A2, SLC25A13, SOCS2, SPP1, SSH2, STAT4, STAT5A, STIL, SUV39H1, UBXN10

Column: Table1.xlsx-Sheet1-CDKN2C
Genes (18): BMP7, CDK6, IGFBP4, IQGAP2, NDUFA9, RPS12, SEC63, SERPINA1, SLC1A2, SLC35A3, SPP1, STAU1, STMN1, SYNCRIP, TAGLN, TANK, TAP1, USP15

Column: Table1.xlsx-Sheet1-CEACAM5
Genes (18): BMP8B, CDK7, IGFBP5, ISG20, NEDD9, RPS23, SERPINB2, SH2B3, SLC28A2, SLC37A4, SPRED2, STK38L, SUV39H1, TACC3, TAP1, TAPBP, TFPI2, USP2

Column: Table1.xlsx-Sheet1-CEBPA
Genes (18): BMP8A, CDK9, FASTKD4, IGFBP7, ITGA4, NEK2, RPS25, SERPINC1, SIN3A, SLC31A1, SOD1, SPRY4, SUN2, SYNCRIP, TDRD7, TGFB1, TGIF1, UVRAG

Column: Table1.xlsx-Sheet1-CEBPA-DT
Genes (18): CCR8, CDKN1A, IL12A, ITGAL, NEMP1, RPS28, SERPINE1, SIRT2, SLC31A2, SOX9, ST3GAL4, SYNPO, TACC3, TCF19, TGFBI, TIPARP, TNFAIP2, VWA2

Column: Table1.xlsx-Sheet1-CEBPB
Genes (18): CCR9, CDKN1B, IL12B, ITK, NETO2, RSL24D1, SERPING1, SIX4, SLC4A4, SPAG4, SWAP70, TAOK2, TFDP1, TFRC, TGFBR3, TLR2, TNFAIP3, WDR77

Column: Table1.xlsx-Sheet1-CELF1
Genes (18): ACKR4, CDKN1C, IL23A, ITM2A, NEU1, SALL2, SH2B3, SIX5, SLC7A1, SRD5A3, SYNGR2, TBCD, TGFB1, TGM2, TIMELESS, TNC, TNFAIP6, WEE1

Column: Table1.xlsx-Sheet1-CELSR3
Genes (18): CCR7, CDKN2A, IL27, JAK3, NQO2, SAMD4A, SIRT6, SLAMF8, SLC7A2, STC1, SYT11, THBS1, TIAM1, TIPIN, TLE3, TNF, TNFSF10, YBX1

Column: Table1.xlsx-Sheet1-CEP57
Genes (18): CCR4, CDKN2B, IL6, JAM3, NTRK2, SEC31B, SLC12A2, SPHK1, SPOCK2, STC2, TGM2, THBS2, TK1, TLK1, TMPO, TNFAIP2, TOR1B, YBX3

Column: Table1.xlsx-Sheet1-CEP63
Genes (18): CCR5, CDKN2C, INS, JMJD7-PLA2G4B, NUCB2, SEMA4B, SLC16A6, SRC, SRI, STMN1, THY1, TIAM1, TMPO, TNFAIP3, TNPO2, TOP2A, TRAFD1, ZFP91

Column: Table1.xlsx-Sheet1-CEP83
Genes (18): CCR3, CDKN2D, ITIH2, JUN, NUPR1, SEMA6A, SLC44A1, STAB1, STX4, TALDO1, TIMP1, TLR7, TNFAIP6, TOP1, TOP2A, TPX2, TRIM14, ZMYM6

Column: Table1.xlsx-Sheet1-CEP95
Genes (18): CCR2, CDKN3, JMJD8, KLF4, NXT2, SEPTIN9, SLC6A12, TACR1, TFF3, TFPI2, TIMP3, TNFAIP8, TNFRSF18, TOP2A, TP53, TRIM21, TRIO, ZNF593

Column: Table1.xlsx-Sheet1-CFAP57
Genes (18): CCR1, CDT1, KLHL6, KNG1, OR4F16, SH3PXD2A, SMOC1, TACR3, TGFA, TIMP1, TNC, TNFRSF1B, TNFRSF9, TPX2, TRA2B, TRIM25, TSC1, ZZZ3

Column: Table1.xlsx-Sheet1-CFL1
Genes (17): CCR10, CENPA, KLRG1, KTN1, ORC1, SLC24A1, SMPD3, TAPBP, TGFBI, TIMP2, TNFAIP3, TNFRSF21, TNFSF9, TRA2B, TRIM26, TRIP13, TTK

Column: Table1.xlsx-Sheet1-CGN
Genes (17): CCR6, CENPC, KLRK1, LAMB1, OSBP, SMAD3, SOX10, TIMP1, TKTL1, TMPRSS6, TNFRSF11B, TNFRSF4, TNIP1, TRAIP, TUBA4A, TUBB, TXNIP

Column: Table1.xlsx-Sheet1-CGREF1
Genes (17): CENPE, CXCR1, KRR1, LAMB2, OSGIN2, SMAD6, SOX3, TLR1, TNFAIP3, TNFRSF12A, TNFRSF8, TNIP2, TPBG, TROAP, TUBD1, TUBG1, UBE2L6

Column: Table1.xlsx-Sheet1-CHD4
Genes (17): CENPF, CXCR2, LAMA4, LAMC1, OTULIN, SNAI2, SOX5, TLR2, TNFRSF9, TPI1, TPM1, TRAF1, TTK, TUBGCP2, UBE2S, UPP1, USP14

Column: Table1.xlsx-Sheet1-CHRM1
Genes (17): CENPH, CXCR3, LAMB2, LGALS1, PAK1IP1, SNRPN, SP6, TLR3, TNFSF10, TPM2, TPST1, TRIB1, TUBGCP3, UBE2C, UBE2T, USP15, USP18

Column: Table1.xlsx-Sheet1-CHRNA7
Genes (17): CENPI, CXCR5, GFUS, LAPTM5, LIPC, PANK1, SNU13, STAT6, TNFAIP6, TNFSF11, TPM4, TRIP10, TUBGCP5, UBE2S, UBR7, USP16, VAMP5

Column: Table1.xlsx-Sheet1-CHST11
Genes (17): CPAP, CXCR4, LAT2, LRPAP1, PARD6B, SNX19, STX19, TNFRSF1B, TRAF1, TSC22D1, TUBGCP6, TXN, UCK2, UNG, USP8, VAMP8, VCAM1

Column: Table1.xlsx-Sheet1-CIART
Genes (17): ACKR3, CENPK, LATS2, LTBP1, PCNA, SORL1, STX4, TNFRSF9, TTC39B, TUBB2A, UGP2, UPF1, USP1, UXT, VCAM1, VCAN, VCPIP1

Column: Table1.xlsx-Sheet1-CIPC
Genes (16): CENPT, CXCR6, LBH, MANF, NSD2, PDXP, SPOCK1, SUCO, TNFSF10, TWSG1, VCAN, VCL, VEGFA, WARS1, WAS, WDR90

Column: Table1.xlsx-Sheet1-CITED2
Genes (17): CENPW, LCK, MAPK1, PEBP1, SPRY2, TATDN1, TNFSF15, UCK2, VEGFA, VEGFC, WASF1, WEE1, WRN, XAF1, XCR1, XPNPEP1, YRDC

Column: Table1.xlsx-Sheet1-CLCN2
Genes (16): CEP126, CX3CR1, LCP1, MAPK3, PEPD, SRSF8, TBC1D17, TNFSF9, UMPS, VIM, VLDLR, WASF2, XCL1, XPO1, ZBTB10, ZEB1

Column: Table1.xlsx-Sheet1-CLEC18C
Genes (17): CEP192, IL2RA, LCP2, MATN3, PGM3, STX3, TCEA2, TPBG, WASL, WIPF1, WLS, XRCC6, XYLT2, YTHDC1, ZBP1, ZC3H12A, ZFPM2

Column: Table1.xlsx-Sheet1-CLIP2
Genes (17): CEP250, IL2RB, LEF1, MAP3K20, MBTPS1, PHF2, RBSN, SYTL2, TFE3, VIP, WNT5A, XBP1, YWHAE, ZFP36, ZNF292, ZNFX1, ZW10

Column: Table1.xlsx-Sheet1-CLN3
Genes (7): CEP55, IL2RG, LGALS1, MELTF, PIGC, TARBP2, TIAL1

Column: Table1.xlsx-Sheet1-CLTC
Genes (7): CEP85, IL4R, LGALS2, MEN1, PIK3AP1, TBC1D2B, TJAP1

Column: Table1.xlsx-Sheet1-CLUH
Genes (7): CEP97, IL7R, LIG4, MEPE, PKIB, TESC, TLX1

Column: Table1.xlsx-Sheet1-CMTM8
Genes (6): CETN1, IL9R, MFGE8, PLAAT3, THAP4, TLX3

Column: Table1.xlsx-Sheet1-CNNM1
Genes (7): CETN2, IL15RA, LIX1L, MGAT4A, PLAGL1, THSD4, TNFRSF1B

Column: Table1.xlsx-Sheet1-CNOT4
Genes (7): CFL1, IL21R, LMCD1, MIA3, PLK1, TK2, TNFRSF9

Column: Table1.xlsx-Sheet1-CNPPD1
Genes (7): CHAMP1, CRLF2, LRIG1, MINPP1, PLK4, TM4SF4, TNFSF15

Column: Table1.xlsx-Sheet1-CNPY2
Genes (7): CHEK1, IL3RA, LRRC8C, MSLN, POC1A, TMEM120A, TNFSF18

Column: Table1.xlsx-Sheet1-CNPY3
Genes (7): CHEK2, CSF2RB, LUM, MTTP, POLDIP2, TMEM216, TNIP1

Column: Table1.xlsx-Sheet1-CNST
Genes (7): CHFR, IL5RA, LYZ, MXRA8, POP4, TOB2, TP53

Column: Table1.xlsx-Sheet1-COL25A1
Genes (7): CHMP1A, CSF2RA, MAF, MYDGF, PPA2, TP63, TRIP12

Column: Table1.xlsx-Sheet1-COL2A1
Genes (7): CHMP1B, IL13RA1, MAFB, MZB1, PPAT, TRAF4, TRIP6

Column: Table1.xlsx-Sheet1-COMMD3
Genes (7): CHMP2A, IL13RA2, MALT1, NOTUM, PPM1D, TRIB2, TRNP1

Column: Table1.xlsx-Sheet1-COMMD8
Genes (7): CHMP2B, EPOR, MAP1A, NUCB1, PPP1R14C, TRIM47, TSPYL1

Column: Table1.xlsx-Sheet1-COPS7A
Genes (7): CHMP3, GHR, MAP3K20, OS9, PRC1, TRPC4, TTC38

Column: Table1.xlsx-Sheet1-COPZ1
Genes (7): CHMP4A, MAPK7, P3H1, PRDX1, PRLR, TSEN54, TUSC3

Column: Table1.xlsx-Sheet1-CPEB4
Genes (7): CHMP4B, MCAM, MPL, P3H2, PRDX4, TSLP, UNC5B

Column: Table1.xlsx-Sheet1-CPT1A
Genes (6): CSF3R, MFNG, P4HA1, PRPS2, TSNAXIP1, VWA5A

Column: Table1.xlsx-Sheet1-CREBRF
Genes (7): CHMP4C, LEPR, MGP, P4HA2, PRSS3, TSPEAR, WDR73

Column: Table1.xlsx-Sheet1-CRMP1
Genes (6): CHMP5, IL6R, P4HA3, PSMC4, TUT1, WNT5B

Column: Table1.xlsx-Sheet1-CSDE1
Genes (6): CHMP6, IL6ST, MICAL2, P4HB, PSMD11, UACA

Column: Table1.xlsx-Sheet1-CSK
Genes (7): CHMP7, IL11RA, MMP2, PCSK9, PTTG1, UBD, ZNF33B

Column: Table1.xlsx-Sheet1-CTBP2
Genes (7): CIB1, IL12RB1, MOB3B, PDGFA, PXMP4, UBE2D3, ZNF516

Column: Table1.xlsx-Sheet1-CTIF
Genes (7): CIT, IL12RB2, MOXD1, PDGFB, PYCR1, UBE2H, ZNF655

Column: Table1.xlsx-Sheet1-CTSA
Genes (7): CKAP2, IL23R, MPP1, PDGFC, RAB11FIP4, UBE2I, ZNF827

Column: Table1.xlsx-Sheet1-CTSF
Genes (7): CKAP5, IL27RA, MPP3, PDGFD, RACGAP1, UPF2, ZSWIM6

Column: Table1.xlsx-Sheet1-CUL5
Genes (6): CKS1B, IL31RA, MS4A4A, PDIA2, RAD1, VEZF1

Column: Table1.xlsx-Sheet1-CUTA
Genes (6): CKS2, CNTFR, MSN, PDIA3, RAD18, WNT10A

Column: Table1.xlsx-Sheet1-CYP2D6
Genes (6): CLASP1, LIFR, MT1E, PDIA4, RAD51, WNT10B

Column: Table1.xlsx-Sheet1-DAZL
Genes (6): CLASP2, MT1G, OSMR, PDIA5, RAD51C, WNT4

Column: Table1.xlsx-Sheet1-DCAF11
Genes (6): CLIP1, IL10RA, MT1H, PDIA6, RAD54L, WRAP53

Column: Table1.xlsx-Sheet1-DCAF13
Genes (5): CLSPN, IL10RB, PENK, RAF1, WRN

Column: Table1.xlsx-Sheet1-DCHS1
Genes (6): CLTC, IL20RA, MT1X, PLAUR, RASL11B, YWHAQ

Column: Table1.xlsx-Sheet1-DCTN4
Genes (6): CLTCL1, IL20RB, MT2A, PLOD3, RASSF2, YWHAZ

Column: Table1.xlsx-Sheet1-DCTPP1
Genes (6): CNTROB, IL22RA1, MYADM, PNPLA2, RBBP4, YY1AP1

Column: Table1.xlsx-Sheet1-DCUN1D4
Genes (6): CPSF3, IFNLR1, MYL9, POGLUT1, RBBP7, ZDHHC24

Column: Table1.xlsx-Sheet1-DDX18
Genes (6): CRADD, IFNAR1, MYLK, POGLUT2, RBL1, ZDHHC8

Column: Table1.xlsx-Sheet1-DDX3X
Genes (6): CRLF3, IFNAR2, MYO1F, POGLUT3, RBM38, ZEB1

Column: Table1.xlsx-Sheet1-DDX4
Genes (6): CTC1, IFNGR1, MYO5A, PPIB, RCAN1, ZFHX3

Column: Table1.xlsx-Sheet1-DDX5
Genes (6): CTDNEP1, IFNGR2, NEK6, PRKCSH, REEP6, ZIC4

Column: Table1.xlsx-Sheet1-DENND6A
Genes (6): CTDP1, IL1R1, NES, PROC, REXO5, ZMYND15

Column: Table1.xlsx-Sheet1-DEPDC7
Genes (5): CTDSP1, IL1RAP, NEURL1B, PROZ, RFC3

Column: Table1.xlsx-Sheet1-DERL3
Genes (5): CTDSP2, IL1R2, NFATC1, PRSS23, RFC4

Column: Table1.xlsx-Sheet1-DHX35
Genes (5): CTDSPL, IL36R, NFIL3, PTGS2, RGS16

Column: Table1.xlsx-Sheet1-DIABLO
Genes (5): CTNNB1, IL18R1, NFKBIA, QSOX1, RHPN2

Column: Table1.xlsx-Sheet1-DIAPH1
Genes (5): CUL1, IL18RAP, NFKBIE, RCN1, RMI2

Column: Table1.xlsx-Sheet1-DIP2B
Genes (5): CUL2, IL33R, NFKBIZ, RCN2, RNASEH2A

Column: Table1.xlsx-Sheet1-DLC1
Genes (5): CUL3, IL17RA, NID2, RCN3, RNFT2

Column: Table1.xlsx-Sheet1-DLX1
Genes (5): CUL4A, IL17RC, NNMT, RDH5, RPA3

Column: Table1.xlsx-Sheet1-DLX2
Genes (5): CUL4B, IL17RB, NR2F1, RNASET2, RPN1

Column: Table1.xlsx-Sheet1-DNAAF1
Genes (5): CUL5, IL17RE, NR4A1, RRM2, SCG2

Column: Table1.xlsx-Sheet1-DNAAF6
Genes (5): CD4, CUL7, NRN1, RRP1, SCG3

Column: Table1.xlsx-Sheet1-DNAJB5
Genes (5): CSF1R, CUL9, NRP2, RTN3, SDC2

Column: Table1.xlsx-Sheet1-DNAJB9
Genes (5): CYLD, NUAK1, RUBCN, SDF2L1, TNFRSF1A

Column: Table1.xlsx-Sheet1-DNMT3A
Genes (5): CYP1A1, NUMA1, SAC3D1, SELENOF, TNFRSF1B

Column: Table1.xlsx-Sheet1-DNTTIP2
Genes (5): DACT1, LTBR, OSER1, SAE1, SELENOM

Column: Table1.xlsx-Sheet1-DOHH
Genes (5): DAPK3, PALLD, SCML1, SERPINA1, TNFRSF14

Column: Table1.xlsx-Sheet1-DOLK
Genes (5): DBF4, PALM2AKAP2, SEC23B, SERPINA10, TNFRSF6B

Column: Table1.xlsx-Sheet1-DOP1A
Genes (5): DBF4B, FAS, PAPPA, SEC62, SERPINC1

Column: Table1.xlsx-Sheet1-DPAGT1
Genes (5): DCDC1, PARVG, SERP1, SERPIND1, TNFRSF25

Column: Table1.xlsx-Sheet1-DRC3
Genes (5): DCTN1, PCDH7, SERPING1, SHMT1, TNFRSF10A

Column: Table1.xlsx-Sheet1-DRD1
Genes (5): DCTN2, PCOLCE, SERPINH1, SIRT2, TNFRSF10B

Column: Table1.xlsx-Sheet1-DSCAM
Genes (5): DCTN3, PCP4, SHH, SKA2, TNFRSF10C

Column: Table1.xlsx-Sheet1-DTNA
Genes (5): DCTN6, PDE1A, SHISA5, SLC11A2, TNFRSF10D

Column: Table1.xlsx-Sheet1-DUSP1
Genes (5): DCUN1D3, PDGFRA, SIL1, SLC23A1, TNFRSF21

Column: Table1.xlsx-Sheet1-DUSP4
Genes (5): DDB1, EDAR, PDGFRB, SLC25A40, SLC27A2

Column: Table1.xlsx-Sheet1-DUSP7
Genes (5): DDR2, EDA2R, PDGFRL, SLC39A8, SPARCL1

Column: Table1.xlsx-Sheet1-DVL2
Genes (5): DDX3X, NGFR, PDPN, SLFN11, SPON1

Column: Table1.xlsx-Sheet1-DYM
Genes (5): DIS3L2, PDZRN3, SLFN13, SPP1, TNFRSF11B

Column: Table1.xlsx-Sheet1-DYRK1B
Genes (5): DLG1, PECAM1, SMIM29, SPP2, TNFRSF11A

Column: Table1.xlsx-Sheet1-DZIP1
Genes (5): DLGAP5, PELI1, SNTA1, SRL, TNFRSF12A

Column: Table1.xlsx-Sheet1-E2F3
Genes (5): CD27, DMRT1, PHTF2, SNX4, STC2

Column: Table1.xlsx-Sheet1-E2F8
Genes (5): DNA2, PIK3CD, SOAT1, STS, TNFRSF8

Column: Table1.xlsx-Sheet1-EBNA1BP2
Genes (5): CD40, DNM2, PIM2, SPATA13, SUMF1

Column: Table1.xlsx-Sheet1-EEF1B2
Genes (5): DONSON, PITX2, SSX1, SUMF2, TNFRSF9

Column: Table1.xlsx-Sheet1-EEF1E1
Genes (5): DPF1, PLAUR, ST8SIA3, TF, TNFRSF4

Column: Table1.xlsx-Sheet1-EFNB1
Genes (5): DPF2, PMP22, STBD1, TGOLN2, TNFRSF18

Column: Table1.xlsx-Sheet1-EFTUD2
Genes (5): DPF3, PNMA1, STMN1, THBS1, TNFRSF17

Column: Table1.xlsx-Sheet1-EGLN2
Genes (5): DRD3, PNOC, SUCLG1, TIMP1, TNFRSF13B

Column: Table1.xlsx-Sheet1-EIF3A
Genes (5): DRG1, PODXL, TACC3, TMEM132A, TNFRSF13C

Column: Table1.xlsx-Sheet1-EIF3B
Genes (5): DSN1, POSTN, TAF11, TMEM43, TNFRSF19

Column: Table1.xlsx-Sheet1-EIF3E
Genes (5): DTL, PPP1R12B, RELT, TARS1, TNC

Column: Table1.xlsx-Sheet1-EIF3J
Genes (5): DUSP1, PPP1R16B, TBC1D23, TGFBR1, TOR1A

Column: Table1.xlsx-Sheet1-EIF4A1
Genes (5): DUSP3, PPP1R18, TCF19, TGFBR2, TOR1B

Column: Table1.xlsx-Sheet1-EIF4B
Genes (5): ACVRL1, DYNC1H1, PPTC7, TEAD2, TOR2A

Column: Table1.xlsx-Sheet1-EIF4E
Genes (5): ACVR2A, DYNC1LI1, PREX1, TESK2, TOR3A

Column: Table1.xlsx-Sheet1-EIF4G1
Genes (5): BMPR2, DYNLT1, PRICKLE1, TEX30, TOR4A

Column: Table1.xlsx-Sheet1-ELAVL3
Genes (5): ACVR2B, DYNLT3, PRKAR1A, TFG, TRDN

Column: Table1.xlsx-Sheet1-ELK1
Genes (5): ACVR1B, E2F1, PRKCH, TFRC, TSPAN14

Column: Table1.xlsx-Sheet1-ELOVL5
Genes (5): ACVR1C, E2F2, PROS1, TGFBRAP1, TSPAN15

Column: Table1.xlsx-Sheet1-EMC1
Genes (5): ACVR1, E2F3, PRRX1, TINCR, TSPAN33

Column: Table1.xlsx-Sheet1-EME1
Genes (5): AMHR2, E2F4, PTK2, TK1, TSPAN5

Column: Table1.xlsx-Sheet1-EN1
Genes (5): BMPR1A, E2F6, PTPN7, TLK2, TXNDC12

Column: Table1.xlsx-Sheet1-EN2
Genes (5): BMPR1B, E2F7, PXDN, TM4SF1, TXNDC16
